Paper: PMC2710767
Gene lists read by software from the paper's tables and supplementary files (Rummagene). Names were converted to human gene symbols, whatever the organism studied; row order is not kept.

Column: v1.xml-Table_2-Gene_Name
Genes (20): DDB1 DDB2 CCNH CETN2 XPC LIG1 GTF2H1 RPA2 CDK7 GTF2H3 ERCC1 RPA3 RPA1 GTF2H4 RAD23B MMS19 GTF2H2 RAD23A MNAT1 XPA
